Paper: PMC9964407
Source: Rummagene, which extracts columns of genes from supplementary tables. Genes are given as human symbols even where the study used another organism, and not in the table's order.

Column: jimaging-09-00053.nxml--Unnamed_0
Caption: training accuracy of 99.84% ± 0.10%and validation accuracy of 98.28% ± 0.20% (refer to **Table 3**)  Ten-fold training, testing, and validation performance in percentages; training accuracy (TA), validation accuracy (VA), training loss (TL), validation loss (VL), test accuracy (TsA), and test loss (TsL)K1K2K3K4K5K6K7K8K9K10μ±σ
Genes (7): KRT1, KRT10, KRT3, KRT4, KRT5, KRT7, KRT9
